Paper: PMC11621286
Gene lists read by software from the paper's tables and supplementary files (Rummagene). Names were converted to human gene symbols, whatever the organism studied; row order is not kept.

Column: 12672_2024_1661_MOESM2_ESM.xls-Primers_list-TableS1_List_of_primers_used_for_RT-PCR_experiments
Genes (11): ALDOB, APOC3, GYS2, LIN28A, NANOG, PCK2, PROM1, SMO, SOX2, TRIB3, TTR
